Gene lists read by software from the paper's tables and supplementary files (Rummagene). Names were converted to human gene symbols, whatever the organism studied; row order is not kept.

Genes (5): C2 C3 C4A C5 C6
Column: Data_Sheet_1.xlsx-Table_S6-Unnamed_1
Caption: primers were designed using Primer-BLAST (http://blast.ncbi.nlm.nih.gov/Blast.cgi), and the sequences are listed in Supplementary Table **S4**  Click here for additional data file

Paper: PMC5099257
